Gene lists read by software from the paper's tables and supplementary files (Rummagene). Names were converted to human gene symbols, whatever the organism studied; row order is not kept.

Genes (35): HLA-DRB3, LIPE, PPP2R5D, USO1, TMEM38B, ARPP21, GRK5, KLHL15, TRIM24, GPR27, HNF4A, CEP43, KRT80, ABHD8, SEMA4A, ADGRA1, PRKD2, ASGR1, RUFY2, SPATA24, DEK, NGEF, TOB1, ZNF326, CDKN2C, U2AF1, KDF1, CPA1, LAMC1, ENTPD4, ESRP1, CLEC1B, SDC1, VPS45, ASMTL
Column: 41467_2020_16517_MOESM3_ESM.xlsx-3a-Figure_3a

Genes (5): CPA1, ESRP1, KRT80, HNF4A, CDKN2C
Column: 41467_2020_16517_MOESM3_ESM.xlsx-S1-Figure_S1

Paper: PMC7264273
